Paper: PMC11831233 (part 8 of 20)
Gene lists read by software from the paper's tables and supplementary files (Rummagene). Names were converted to human gene symbols, whatever the organism studied; row order is not kept.

Column: NIHMS2052781-supplement-5.xlsx-LNCaP95_10kb_1920_QI_genes-LNCaP95_10kb_QI_genes
Genes (1904): COPS8, GTF3C3, ZNF558, ATP11B, NAPA, GANC, SDR39U1, NSD2, IGHMBP2, SLC25A4, SFT2D3, CCDC43, COPZ1, PGAM4, ATP5F1E, WEE1, CTNNB1, SEC61G, KATNA1, SYNRG, GTPBP1, UPF3B, ACBD3, DHX15, ZFPL1, GHITM, RPUSD4, CLDN4, APH1A, BCL2L1, MCPH1, NR2C2, TRIM62, SMDT1, CCSAP, LSM11, RPL18A, TXNL4B, LRP12, CREB3L1, SEC24A, ZCCHC9, GFOD2, NF1, CDK1, FBXO24, TMEM234, ATP6V0E1, WDR41, GLTP, PLOD1, NDC80, HACE1, RPH3AL, HSP90B1, ATP5MK, KLHL26, PDE12, PAQR5, STEAP2, FAM193A, UBE2E1, MED18, KARS1, RNH1, CWF19L2, CUL7, FBXO34, TTC6, ZFP28, TENT2, MESP1, HDAC5, RPS14, ACTR1B, ZCCHC4, WBP2, PPP1CB, HNRNPH1, CCDC107, ARF6, ATAD1, HIGD2A, H2BC21, CHCHD2, UBE2E2, JUND, ZNF324, RNF187, MGA, PRRG1, CXADR, MAGOHB, ZSWIM7, PRTG, ERBIN, MRPL17, DDX17, PHB2, PTRH2, NAMPT, CHMP7, SLC67A1, USP38, CLIC4, RAB11B, CENPN, MAPK6, WRN, SH2D3A, MAPKAPK5, CDKN1B, MTERF2, LNX2, AASDH, PNPLA6, ATP5MC2, ZNF546, BLOC1S6, PACC1, AURKB, LARP1B, COPB2, KLC1, ROGDI, ZDHHC24, COQ10B, NSMCE2, BDP1, MIEN1, SRRM1, CYB5R2, SUGP2, RNF19A, CYP2R1, ZFYVE16, GKAP1, ARHGAP11A, MYL6, TNFRSF10B, TPGS2, CCZ1B, ZNF639, RAB9A, DYNC1H1, PRPF38B, PAG1, LPAR3, CHMP5, ACADVL, ZNF445, MASTL, SERTAD3, EMC7, MTREX, LTBP4, MMEL1, IFT74, GTF2H3, AADAT, NLK, DARS1, TIFA, TGFBR1, MYH9, FAM216A, MPDU1, AIG1, TTC14, ZNF717, LAMA3, AGO4, CLK4, ACTR10, PTP4A3, FBXL12, TRNAU1AP, CDKN2AIP, SLC35E1, MED4, IARS2, ISG20, NDUFB3, COP1, SNRNP48, AP1AR, EMC3, THUMPD1, ZMYM3, EDC3, COX14, RPL34, ADA, ASAH2, METTL26, BRAF, EPN1, PTTG1IP, ENO3, PGM2, CEP170, AHCY, XPO1, CD2AP, DPCD, PBDC1, DLGAP4, BTG3, POLR3A, TPT1, MEX3C, MRPL43, RBAK, CCDC6, SPICE1, RHEB, ADGRL2, HBS1L, PDK3, B3GALT4, TLCD4, TIAL1, DPYSL4, KDM3B, TXNRD1, HDHD5, FLCN, GPBP1, REST, CEPT1, METTL22, YIPF4, RAB11FIP1, ALDOA, GNAI3, PROS1, DOP1B, HPRT1, FLII, DCPS, OCEL1, SRPRA, BRI3, ATXN7L3B, SERTAD1, KLHDC10, ARHGAP35, NQO1, RPS8, STXBP3, EIF2AK1, ZNF644, RAB5A, DIMT1, MED9, HK1, FOXO3, ZNF277, SZT2, CBX1, CYTH3, KRIT1, USP36, SELENOS, PFKP, DNAJC1, TFB1M, DVL3, IRF6, LDAF1, CNOT2, NELFCD, ENO2, TMSB15B, JUN, CMC2, KHDRBS1, CETN2, MIER1, DUSP3, ZNF678, EPB41L5, LSM12, TUFM, GMPR2, ZMAT2, BPNT2, COX20, ERMP1, ANLN, LTAP1, CDCA7L, TRA2A, TIA1, CUL5, PXDN, HMOX1, STK39, OSCP1, RNF19B, SESN2, NCAPG, HMGB2, PRDX1, MED28, CDC42BPB, GMCL1, TMEM134, TSNAX, CHIC2, COPB1, AK4, SCRN2, HSD17B12, KDELR1, KLHL27, RACK1, DLST, FAAP24, P4HA1, ING1, SLBP, MXI1, SAP30, RPS10, CEP152, RPL32, LASP1, RLF, TMEM223, ZFAND1, BTG2, SPIRE1, YARS2, CASZ1, EZH1, GNG5, ABHD4, TSC22D1, EIF4H, CFDP1, PBXIP1, RNF38, ETFDH, SPAG7, ZNF567, C8orf33, CLN5, ZNF227, RBM4, RPL29, COA8, EPM2AIP1, SLC25A25, ZNF503, ABHD10, PHC1, SLC31A1, VASP, GORASP2, NDFIP1, CSTF1, AREL1, MID1IP1, ZCRB1, NDUFAF3, LDHD, GCNT1, CCDC174, NEDD1, PHC3, UBOX5, RIMKLA, SHROOM3, DNM2, ETFA, KRTCAP3, LAMP2, BZW2, THAP1, EDRF1, GNPTAB, NUDT2, ECI1, DTWD2, PTGES3, PDZD11, STARD5, MKS1, EEIG1, CCZ1, LYSMD3, ERN1, NBR1, TAF9, AZIN1, ENTPD2, MYNN, RSL24D1, RIOK3, TAOK1, ANKRD42, TINF2, CCNL1, LRIF1, PDXK, SLC16A1, GRHL2, EVPL, APOBEC3B, TSEN34, ZNF613, CLN8, LIMS1, SLC25A45, SLC2A4, CTNND1, HSD17B7, BNIP3, UBN2, ATP6V1F, ARHGEF37, POLR2L, CLCN3, MICU1, PFKFB4, SNX25, MAST4, PRC1, RARS1, YIPF6, ITFG2, SIAH1, TRIM59, SMIM30, ACVR1B, ZNF181, MTF2, AK3, IFI35, DNAJC3, AMPD2, KAT7, CDC42EP4, GRINA, NAA20, OSBPL1A, TLE3, NHP2, PRDM4, MOB3C, EGF, USP54, CLNS1A, MTMR3, CLK1, GSTK1, TBC1D20, FBXW7, MRPL50, MORC3, FAAP20, RAB3GAP1, ALDH3A2, ARMC1, SMS, ZG16B, DXO, CLTC, SKIC8, ZNF610, TTK, CKB, BAMBI, PPP2CB, SPCS2, PDIK1L, IL6R, NAA38, TMEM11, ZNF609, ZNF691, UTP14C, KIF11, RPS17, PDCD4, AHCYL1, FEM1C, OSBP, ADAM9, SQSTM1, FASN, MGAT1, BCL3, EIF3F, SIK2, GNPTG, SMC2, CDKN3, CMTM4, ENOSF1, CENPE, PRKAB2, MTFR1L, HACD3, GUCD1, ACTB, SMAP2, USP13, SMIM29, NEK7, RUMY2, C1orf21, RABGGTB, NUF2, ZNF419, ZNF184, PIK3CB, SUMF2, WSB1, RO60, TPI1, TMEM94, ATG101, NDUFAF1, LGALS3BP, STRADB, ZXDB, KMT2E, TRAPPC6B, CEP43, ZNF165, CDK8, CWC27, AKAP10, NAPEPLD, NFKBIA, SLC25A26, CAST, C5orf22, PRKCI, HGD, C11orf68, ENPP5, BCAS2, PRPSAP1, PLOD2, ZNF638, RNF20, VPS26C, TSC22D2, TRIM11, NDUFS4, BLOC1S3, SNRPD3, RRN3, GTF2B, MAGEA10, GSTT1, MOCOS, RPS6KB1, SLC38A2, ABL1, SLC25A40, RNASEH2C, EML1, AHDC1, ME1, LENG8, CORO2A, MIA3, ATXN10, H4C8, BCL9L, KNSTRN, PEX2, SF3B5, WHAMM, CNOT6L, MRPS35, H2BC11, SPG21, COQ7, PUS10, TP53INP1, EMC2, ZNF134, DPAGT1, TOB2, NFYA, SNRNP27, CTDSP2, ATRAID, LATS1, TAMM41, DIS3L2, CRK, KCTD20, RRAS2, THAP3, PPP1R12A, USP40, NKAP, DEPDC1, SLC66A2, CASP3, CENPF, ATXN2L, SFXN1, CFAP298, SNAPC3, PATL1, RAC1, USP9X, CBFA2T2, APPL1, TMEM254, ADIPOR1, NUSAP1, CPSF1, AVPI1, SH3GLB2, DDB1, CTSV, MBOAT2, MAP3K10, SEMA4F, ING2, NUDT4, COX5B, FBXO28, PEBP1, NDEL1, MACROD1, POLG2, GPR160, NIPA1, ZNF844, TRIM16, CEBPZOS, PET117, ATXN7, GGPS1, CRYZ, HMG20A, TTF1, BUD31, MRNIP, MED23, NEIL3, SPRYD3, YIPF5, NR3C1, IER5, CNBP, MCTS1, SMYD3, CZIB, HPGD, CKAP5, WDR55, ARSA, CTSB, SEC24B, IAH1, PARP16, FBXO8, SLC17A5, ZNF433, CUL4A, MYSM1, GTF2IRD1, CCDC85C, BICD2, GLRX, FOXN2, ACO2, C1orf198, RANGAP1, ACTR1A, SP3, PROCR, PPIH, EOLA1, GDF15, HMGXB4, MKRN2, CDAN1, DIPK1B, TXNDC9, FAM47E-STBD1, ECD, RAB7A, RB1CC1, IDI1, CD320, CHCHD10, PDCD10, GBE1, IST1, C18orf21, KIF20A, AMD1, ACOX3, NSDHL, N4BP2L2, TKT, LNPK, CDYL2, ACO1, POC1A, PIAS2, MON2, UBE2V2, SOX4, TUFT1, PICALM, KNTC1, KLK4, FBXO2, CLDN7, POLG, GALNT11, TAF11, AFF3, ESCO1, KBTBD2, WDR13, DCTN4, SPAG9, ABCB9, PEX19, HIBADH, FNIP2, UBE2J1, STRIP1, EIF3I, VTI1B, TENT4A, SSR2, KCTD9, ATOSA, GOLGB1, SPINT2, RNF149, SOD1, EBPL, SNUPN, ATOX1, C1orf50, TFG, MZT2B, PHYKPL, PHKA2, ALKBH5, EGLN3, UBE2B, SRP54, INTS11, ACTN1, ASNS, SLC39A9, DCTN6, RPF2, ZBTB10, PLD2, DCAF16, VEGFA, DDOST, GDPD5, RPL5, NUFIP2, RTL8C, KCTD15, ZNF211, AK2, XKR8, FOXA1, ARL2BP, FBXW9, RTTN, FEM1B, CAP2, MBD6, CASC3, XPO7, DCTN2, ZNF292, PCMTD1, CDC40, CLPX, POLD4, CNOT12, ARHGAP19, DRAP1, CKAP4, GPN1, JARID2, RELT, CCNB1IP1, VCPKMT, ZFP62, STX3, MECR, SGO1, PLEKHA1, KATNB1, BTN2A1, TSLIG3A, GEMIN8, PGRMC2, PREP, DCAF11, H2AC6, RBPJ, FAHD1, LAMTOR4, SPON2, H3-3B, NIF3L1, DPY19L3, EPC1, ADAM10, TAF1D, METTL3, FBXO22, AKIRIN2, TRAPPC8, ICE1, MRPL51, HDAC8, PKM, BAZ2A, ATP2C2, NIPBL, NUP133, TRIT1, SLC25A3, MYL12A, SPRED2, C9orf72, TBC1D22A, GTF3C6, SLC50A1, DIP2B, CTBS, KLK3, POP7, EIF4EBP1, PEX11A, CATSPER2, CCDC12, ARMC10, NARS2, RBM5, SH3BP5L, ATP6V1G1, TEP1, ZNF697, SNX3, ZNF74, UPF1, DHX40, SIRAL2, TMEM259, MKNK2, FUT3, EIF2B1, BBS4, CTSZ, CCN1, SIRT2, SUPT7L, PPOX, GNB5, HNRNPC, GRB2, ZNF680, ASTE1, WASHC3, NFRKB, ARIH1, XRCC1, TRMT11, PUM2, FBXO42, EIF1B, RPL18, ASGR1, SLC36A1, NUCB2, BBS2, C12orf76, ZFYVE1, CST3, CSNK1A1, OPLAH, OGT, PIM1, ERI2, ALDH6A1, LCORL, COQ6, PSMB1, LRRFIP2, AP2A1, ZC3H12A, CAPZA1, PNRC1, PGGT1B, AIDA, ZBTB21, CSNK2A1, UQCC6, MINPP1, GDE1, CHAC1, ZNF436, TOMM70, XBP1, GAPDH, CENPK, C6orf120, USP25, PHF20L1, ZNF830, DEPDC1B, RMP64, GPI, S100PBP, TMEM230, RPL7, PLAAT3, ATPAF1, RASSF3, SRP14, CDC20, ANKRD9, COX16, INCENP, NARS1, BMPR1A, TFDP2, SLC25A6, STMP1, TMEM25, TAF7, JMJD6, FAAH, ANKRA2, PMEPA1, GNL3, PPP2R2A, APH1B, COA1, DNPH1, LEO1, HDGFL2, PFKL, IRF2, JMJD1C, RPL14, MGMT, MACO1, CDC14B, STK4, KDM5B, TRIM33, ABHD17B, ZNF24, TMEM123, LZIC, KLHDC2, OTULINL, EXOSC8, ZNF431, ABI2, TROAP, MZT1, POLR1D, DCAF7, ADI1, NEMF, CYRIB, ASCC1, POGZ, BTAF1, CLDN12, TRAPPC11, NDUFB5, ZNF226, SRSF6, RAB32, SOWAHC, TNIP1, MPZL1, ORAI2, ZNF414, CYFIP1, MAP3K8, MPLKIP, ACAT1, FAM174B, COPS4, MAD2L2, TMEM39A, CEBPB, DIS3, RSRC2, TBC1D23, RFC5, PMM1, RPL15, GADD45G, RPS27A, ITPRID2, PRDM15, ZNF57, MAP3K9, MPC2, PGK1, SLC7A11, FADS1, FBXO21, DDIT3, RIC1, OSGIN2, GOLPH3L, FKBP14, DSP, SMNDC1, KPNA4, ZNF207, NBPF12, LIN54, DNAJB1, ZNF441, FADS2, BTBD2, KRT18, PTK2, MTX1, DNMBP, KDM4B, CHD1L, PJA2, RMND5B, SDHD, DNAJC13, STX16, NDUFS5, SLC2A8, UBE2L6, RWDD2A, ACADS, ZKSCAN1, MARVELD3, NIT2, MRPS14, RPP40, CKMT1A, ZNF394, TSKU, CCDC28A, RUSC2, CNDP2, RPL24, NKIRAS1, DBT, SPRING1, ZNF667, SRP72, ERG28, GTF3C5, UAP1, ANXA5, STEAP1, TAF5, CAPN2, ACYP1, NUMB, EXOC4, TOX4, PPP1R15B, FAM13A, SLC11A1, STAT5B, VPS37B, CDK9, RETREG2, ZNF300, CDC25B, KCNK1, SND1, ZMYM5, TIMM29, PDCL3, TMEM256, DR1, F2RL1, TMCO4, TK2, SEC31A, CTH, ZBED4, LIMCH1, RBM33, FAS, TULP3, ARL8B, DENND4B, WDFY1, CNOT11, PTMS, GPSM2, BUB1, CERS2, ANO8, NFYB, RIPK2, UFSP2, ERLEC1, GTPBP2, PRPF3, DUSP1, RNF169, GOLGA5, TPCN1, KLF2, LYSMD1, ANKRD37, ERGIC2, GGCX, COMMD1, PIGT, CNTROB, USP35, ABCB7, TOPORS, TAF9B, UBE2H, TLNRD1, TTC19, PDCD7, UQCC5, SRSF4, ELOVL5, FYRD1, TFIP11, EEF1A2, KATNBL1, FRA10AC1, VCP, CASD1, SLC1A5, ACAA2, YEATS4, PTPN12, SLC75A1, IDH3G, MYCL, HERPUD2, CMTM8, GCC2, KCTD18, CAMSAP2, DAGLB, THAP4, SDHA, C1orf174, DEPTOR, HACL2, PMVK, PDLIM7, MLEC, NOM1, POLB, TPM4, TSC22D3, RIT1, MYO6, SRD5A3, FZD4, UQCR10, SMARCD2, HECTD4, CAND1, CTPS2, SACK1D, SAV1, ERRFI1, SRPK2, UGP2, COG1, MT2A, ATP5PB, ZBTB3, DAZAP2, MPG, RIC8B, ZNF773, SNRPE, ACACA, PHYH, ATMIN, ACBD6, COMMD9, OSBPL2, NPRL3, RPL27, TPD52, STX8, CCNL2, CALCOCO2, INTS4, SHCBP1, SRSF11, NDUFS1, LPP, ISCA2, TSLIG2, SERINC3, TCEAL4, HIPK2, C2orf69, RPL37, FN3KRP, MED22, MRPS10, MARF1, SHISA4, PYM1, PIK3CD, EEF2K, MAB21L4, ANKIB1, WRNIP1, MSL2, BLOC1S4, MOAP1, CYB5A, ZFAND5, COX7A2L, INTS6, HSF2, SBF2, SLU7, GPATCH1, POLK, PFKM, PTPRF, CHTOP, ZNF274, STAM, KLF9, PCID2, H6PD, NECAP1, MIIP, ECHDC2, ZZEF1, SNIP1, ATP11C, PKN2, ABHD2, RPL6, TCIRG1, RAD50, AKR7A2, MPP3, ZNF217, EOLA2, LMBR1L, ARF4, CEP120, TMEM41B, DLGAP5, NUDT15, SLC30A9, VPS35, MLPH, PALS1, SLC71A1, SLC6A8, IRF2BP2, CEP70, YIF1B, PRKAB1, BLTP3B, FAM219B, ALDH2, SARAF, RPSA, TCF25, CLASP1, CHD9, PLPP6, RHBDD1, EIF2A, RBM48, CIZ1, ZNF787, CDC50A, COMMD4, BZW1, PTPRM, TMEM161B, EIF4A3, ABCC4, FKTN, PRRT3, FECH, TNFRSF10C, GNA13, TRIM38, TGIF1, DEDD2, LRRC37A2, DNAJB2, NUDCD1, VCPIP1, ITSN2, SPCS1, EME1, TIMM10B, BCL2L2, SC5D, ZC3H11A, DNAJC27, GM2A, KHNYN, PAIP1, RRAGD, TSPYL1, UBE2T, SEC61A2, THAP5, FOLH1, FBXO38, ANP32B, CALU, EIF3L, MCRS1, LARP7, MXD1, GORASP1, NARF, USP8, PTPRA, ENPP4, EEF1A1, URB1, OSTC, ESRP1, CD63, ZNF776, SUSD6, CBLL1, C15orf61, ZKSCAN8, GTF2A1, HDLBP, RAB6C, METTL14, XPA, SBNO1, RPS25, ECT2, PALLD, VMA22, ALDOC, RHBDD2, GPT2, PANK3, TMEM161A, RAB12, HDHD2, LONP2, CDK12, MDM4, IQGAP3, OGFOD3, RPGRIP1L, RNF216, PSAT1, TMED4, ZNF627, SNX27, MAP7, COG5, PPP1R3E, EIF4A2, SGTB, SETD5, TMEM14A, NACA, RPS29, ATE1, DDR1, RPS15A, CSNK1D, DIP2A, SMIM15, MRPS16, BLZF1, RFNG, IMMP2L, LMAN2, FPGS, ELL, PPIL4, AFG2B, DELE1, PCF11, RPS28, SF3B1, SPSB1, NUCB1, CTBP2, C1orf122, CA5B, PEX39, SF1, BEND4, IMPA1, LACTB, EIF4B, ZNF248, CBX4, ARHGEF26, PTGR1, BPNT1, NET1, ANO6, LRTOMT, FCF1, ARFGEF1, SYPL1, UBAP1, TMEM125, OTUB1, DDX41, ENO1, MKRN1, TMEM135, MNT, WSB2, WASL, CA12, WASF2, ANKRD27, YOD1, FAM120AOS, MARCHF2, BAZ2B, LAMTOR5, VCF1, ZNF615, PPP2R1A, LAMC1, DEGS1, MYL6B, SLC67A2, TMEM52, PPP1R10, SINHCAF, NT5DC3, NUP58, FBXW5, LRRC37A, TMEM160, MAPRE1, MORF4L2, RPS3A, LETMD1, UTP23, RPS27, APPL2, UBXN1, HILPDA, MAPK14, MALT1, APBA3, ATP6V1D, CDK2AP1, KLHL24, SETDB2, NUB1, GGCT, CDK7, ATP5PF, STRAP, PGM3, BAG3, SKIL, SNRPA, TMEM107, YTHDC1, SRSF9, MAN2C1, SPATC1L, PARL, FUOM, OSBPL11, TRPM7, GLB1, RPS23, NR1D2, MCL1, RCL1, EXOC5, ARL6IP5, PPP1R3B, PWWP2A, NVL, PRKRIP1, ZNF160, GID4, DPP7, VGLL4, SLC16A10, UAP1L1, DVL2, ARL5A, AP3B1, TGOLN2, PPARA, PATZ1, EGLN1, CCNC, ARL8A, H2BC15, GPCPD1, HSPA5, ZNF703, SAT2, GATAD1, GLUD1, TTC21B, PET100, SMAD4, MISO1, RTRAF, RPRD2, RTN3, EIF1AD, CRELD1, VMP1, YPEL1, KDM6A, IFT56, TBC1D25, RUMY4, EIF1, SNX2, RAMAC, EXOC8, PAAF1, TYSND1, IVNS1ABP, TSSK6, PEX3, ARHGAP28, UBE2R2, GNB2, ACADSB, CCNI, TMPRSS2, FLNB, ADNP, PCED1A, KRABD4, LSM14A, PTPA, RBM7, ACAT2, MPC1, UBA2, ZKSCAN3, RPL4, CCNB1, ZP3, STC2, SUMO2, IGF1R, RTCB, IMMP1L, BRD4, PAIP2, C19orf81, TSTD1, GNB1, COQ5, PLEKHA3, PARS2, ACTG1, PSRC1, PELO, PRPF39, CWC22, ALDH1L2, RPS3, ZNF444, BCL10, VIPAS39, SEC23IP, NLGN1, SLC44A4, SMARCAD1, CHRAC1, HECTD1, TOMM20, MTA3, RPL11, LARS1, TMEM41A, DDT, GIGYF1, PIGV, DTNB, SUCLA2, RINT1, DPM3, DAPK3, ZC3H15, CYB5D1, STAP2, SLC35A3, ARFGEF3, TTC9C, ERO1A, GFPT1, ERGIC1, SIVA1, UGT2B17, MRPL22, FHIP1B, SLC9D1, KIF5B, VPS13D, ZNF880, ZNF706, PRPF6, ZBTB7B, LARGE2, UBE2S, REEP3, ZBTB25, ILRUN, ZDHHC9, GRAMD1A, ZNF350, CHMP4A, RABL3, ZNF14, CD9, AQR, FKBP10, TMEM59, TMEM167B, ST6GALNAC6, PCM1, TACC2, LDLR, TNKS2, PDK1, ANXA7, AR, MAP1LC3B, ABT1, ZNF322, FTH1, RPL13, YWHAE, RMI1, RNF168, MARCHF7, CBLC, IFT22, PDHX, ZRANB2, ROBO3, ALOX15, H2BC5, CCDC59, CANT1, GGA3, AP2A2, SLC19A2, HIBCH, KLK2, EIF3E, SOX12, EPAS1, TRIB3, NDUFS6, NDRG1, ADH5, PARP2, PSMB4, TPP1, BLTP3A, ECE1, TARS1, WDTC1, TACC1, IRS1, YAP1, ZNG1B, NSMCE3, GSTM3, PRMT2IP, TRIM66, ELK4, ZER1, TMBIM6, PICK1, CEP95, SLC3A2, TRRAP, LIAS, NRBF2, MIS18A, TBL2, B4GALT4, YES1, SLC39A14, ATF1, UBE2A, HEATR6, CHMP4C, RPL39, GALNT3, DEAF1, MRPL39, CCNA2, TMEM263, RASEF, AGTRAP, MED8, C2orf68, MYLIP, DUSP16, KLHL21, MAP4K2, RNF5, TRAF4, NT5C, RBCK1, HJURP, PARK7, NCK1, MMADHC, CD164, ZNF343, CCNT1, SGSM2, NDUFA2, SHOC2, ORMDL1, SLC25A36, KLF6, TENM1, SUN2, RPS20, RNF126, CREBZF, CDK5RAP3, CLDN3, EPS15L1, STYX, GEMIN2, CINP, PSMB3, RPTOR, UBR3, NPEPPS, HEXA, CARHSP1, UBALD1, BLCAP, G6PC3, TNFRSF1A, UBR5, ENDOD1, MRPS15, VPS37A, HAPSTR1, CTR9, PIAS4, ZNF12, SCFD1, FOSL2, SMURF1, GLA, ENTPD4, CRKL, TOP2A, NFKBIL1, CEP63, SGSM3, GIGYF2, COPS6, TMCO1, CEP57, FBXO46, MED12, TTC39C, PEX11G, UBXN7, RAB21, TRAP1, LMBR1, PRKCZ, TERF1, SLC22A23, IFT81, ATG14, CENPH, PNISR, RPP38, AGAP1, F11R, MAGEF1, IMMT, RNF113A, ALG9, SLC45A3, MLF1, GTF2F2, C20orf96, CCNG1, SCNM1, LRRC42, CNPPD1, ZNF740, ZNF146, CIB1, ISL2, CALM2, SBK1, PLEKHH1, GPATCH8, WIPI1, MTRFR, PIN1, PPTC7, RAB6A, MEPCE, PCBP1, SREBF1, KANSL3, EPPK1, KIAA2013, RBMX2, OAZ2, DYNC1LI2, NUP35, RGMB, CFAP69, ACTN4, PIEZO1, RFX5, NUPR1, SNW1, PEX7, ATP5F1A, MAGEA2B, FBRS, SNX18, TBC1D9B, MAPK7, SIPA1L2, ZNF865, IP6K2, MTCH1, GDAP2, CHID1, AURKAIP1, DDIT4, RPL23, TTC39A, ATXN2, CERS4, SEC22A, PLPP1, DNAJB5, RPS6, DGKD, COBLL1, TMEM167A, RHPN2, DDX55, WDR18, ACP1, CLCN6, FNBP4, CAMK2D, ALKBH1, CHLSN, ARFGAP3, NPDC1, POLQ, DNASE2

Column: NIHMS2052781-supplement-5.xlsx-LNCaP95_10kb_1207_QII_genes-LNCaP95_10kb_QII_genes
Genes (1200): PAPOLA, ADAT2, MAN2B2, TRNT1, PRAME, DNAJC21, CWC15, UTP20, RECQL, AGTPBP1, SLC16A9, ZNF721, NDST1, TIMM21, AP1S3, VARS2, ENOPH1, CCDC90B, NDUFA6, SERBP1, FBXO4, SCYL2, CHMP3, NUDT8, IMP3, DNA2, TJP1, MUTYH, RSPH3, HYOU1, GDI2, DPYSL5, CNTLN, GLYATL2, ZBTB2, PYROXD2, SELENOI, RFK, SYMPK, PROSER1, FAM185A, SLC35B1, DCP1B, WDR12, TGS1, MAP3K7, CHST3, NMNAT1, RAB10, GPHRA, GTF3C1, ABHD13, RPUSD2, NUP107, MMAA, LCMT2, WAPL, SERPINH1, MTAP, RNASEH2B, RNF135, AP2M1, RNF2, PEX11B, KDM1B, WDR75, LARP6, POLR2A, SSH1, AIMP1, GPR63, TRAPPC13, ADPRM, GPATCH4, IRAK1, ATP5MJ, TPCN2, LMF1, TASOR2, TBCD, HOXC13, RPS26, DBI, SCMH1, LSM2, ADK, NANS, PHLPP1, RABEP2, ZNF519, NSL1, MYO19, GXYLT1, ITGB1BP1, FBXO7, HNRNPH3, PARP1, MFAP3, MDH1, MTARC1, SDHAF3, MRPL47, SH2D4A, NOP58, ANAPC5, TYRO3, B4GALT3, MFN1, ZNF800, TRA2B, NOL6, AIFM1, FEZ2, TOR1AIP2, TRUB2, CCT3, TMEM38A, PTPRN2, USP1, STARD7, HMGN5, CCDC17, VAV2, TRMT61A, SLC25A39, GLUL, PRCP, TRIM5, MAP9, MIMS2, CHMP2B, NAA50, KIN, PDHA1, ZMYM4, MSRB2, SLC30A4, TNS2, ADISSP, MOB3A, SYAP1, RAB35, SH3BGRL, MAT2A, ZWINT, DUSP12, PTDSS1, DOHH, RPS6KA1, EPDR1, KIAA0586, UGT2B11, MARVELD1, RANBP3, DESI1, RFC1, KHDC1, OLA1, TUBG1, INPP4A, OAS1, CLPB, NIN, RILPL2, PSKH1, ORC6, ARK2N, MFAP1, ZNF671, TUB, BRIX1, DLL3, POLR1C, SLC39A6, EEF1B2, SLC45A4, TMED3, PGAP3, IRF2BP1, SPATS2, TMEM33, GTPBP4, XXYLT1, KANSL2, TIGD6, WDR1, TMEM79, KIAA1549, SRPK1, TRIM26, FER, RBM8A, PPARGC1B, ROCK2, NUCLEOLIN, POLR1A, TTF2, TMEM164, RPAP3, TRMO, SESN3, SLX9, ANO10, CNOT7, VPS53, OGFOD1, ZNF367, POFUT1, FAM204A, ZNF276, MEGF9, SELENOP, PTPN4, REEP5, DNAJB4, LRRCC1, AGAP4, B4GALT1, UGT2B15, NAA25, FH, TBC1D30, TMEM126B, GATAD2A, SCAF4, NOPCHAP1, EPCAM, SPRED1, FUCA1, MAOA, DDX5, VWA1, MSI2, ZNF736, SDHAF4, DGUOK, PDCD11, HS6ST1, MINDY3, CPSF2, ZFP36L2, NLE1, PXN, ARPP19, PDRG1, HNRNPA0, OXNAD1, PFDN2, TLE5, DCLRE1B, SEPTIN7, PSMG1, ITGB1, COPS7B, TCP1, MAN2A2, SLAIN2, VPS41, ASH2L, GTF2H1, TMC6, TMEM248, RRS1, TMEM87B, FRG1, CDC42SE2, POLR3E, UGGT2, SNAPC5, HNRNPL, YWHAQ, F12, SNAP29, DNPEP, NDC1, MCM3AP, CACYBP, ZNF485, TUT4, ANKRD11, MRS2, PKP2, MTOR, CYCS, GLCCI1, TMEM267, INO80, MOCS2, PELP1, ATP23, ACSL3, DOCK7, ST3GAL1, MGST3, KLHL20, COMTD1, RBBP9, PLEC, CLCN7, MYBBP1A, DTWD1, MYC, PRR5, LUC7L3, YWHAZ, EXOSC4, NCS1, PPP1R21, PLA1A, ZNF780A, ISY1, ZNF708, PDE8A, LARP1, PEX14, SLC22A5, PTPN1, EPC2, EIF4E2, MCUR1, UQCRH, ZNF557, TRIAP1, SLC25A17, PPP4R1, TBL1X, BTF3L4, BANF1, SPA17, NANP, HSPA4L, MTPAP, TP53BP1, HMGCR, PPP4R3B, DYRK2, ZNF652, AFG1L, PRELID3B, DCTN5, ZDHHC6, TXN, ZYG11B, MRFAP1L1, PAK2, TIMM10, HNRNPK, SNRNP40, SPRY1, ANKRD54, ZNG1F, ELOB, GALNT10, HOMEZ, CPD, PNPT1, TEX261, EEFSEC, MDM2, ZNF565, GTF2H2C, SLC43A1, ZZZ3, PRPF38A, CLPP, PPP2R5C, SMC1A, GART, GUF1, PRMT3, CDK4, PIGK, ZNF398, CMTM6, XRCC3, MRPS27, MICU2, CDC6, SRSF2, CBX5, DCTD, PAFAH1B1, MRPS22, ZNF595, MTMR12, GAK, TERF2, ZNF25, BCAP29, CPPED1, HSPA8, ERCC2, COMMD2, LAMTOR1, PTPMT1, YAF2, PRUNE2, PYCR2, MRPS28, HADHB, TRMU, TIMM23, TUBA1B, BEX3, ARID5B, SEC63, ZFP90, MYEF2, DNAAF5, SPOUT1, PDIA6, CCNQ, RMI2, PARP4, ST6GALNAC1, AFG3L2, AIMP2, TARDBP, TMEM209, TMEM115, SETDB1, UXS1, RCC1, ZNF260, NSUN2, EMC6, CRTAP, APOL2, RPRD1A, PHF6, PHB1, LRIG3, APOO, SERAC1, REPIN1, IPO7, ZBED3, PDS5A, SRM, FAM89A, PTGFRN, EXOSC3, ZNG1A, EXOSC5, RAD1, COX15, MRPL15, PRPF4, ELP6, USP10, SPATA13, PSMA7, DNAJC10, TNRC18, SLC2A4RG, CFAP20, CLCC1, PPIF, XTBD1, GNAZ, LLGL1, CDKN1A, BAK1, METTL2B, SPTSSA, CPSF6, DBNDD1, PTP4A1, LLGL2, RABIF, ZNF326, NUDT5, ORC1, DLG1, LRATD2, SEC61A1, MIS12, TUSC3, COMMD5, NUP205, PWP1, UCHL3, PRKRA, NOB1, BTN3A2, ZFAND2A, TRMT13, DMXL1, EHD4, FKBP5, SMG9, PPP3CA, DNAAF2, NQO2, NOSIP, RPRML, COA6, TATDN1, APTX, HMGB1, AP1M2, PLEKHJ1, TSPAN6, LRCH1, NEK9, DERL1, CNOT6, DPM2, CBX3, ME2, UCK2, AP1S1, GMPS, UBE2D3, UBE2N, TBC1D9, PSIP1, NACC1, TACO1, ZNF607, RIMS3, KIAA1328, NOL11, SMC3, DNAJC22, MRPL57, PTMA, ACTR2, THUMPD3, DHRS11, MFSD8, CFAP68, RUSC1, DGAT2, RSL1D1, GTPBP10, IPO8, NAPG, SLC38A1, MRPL42, SRSF3, LAS1L, PGLYRP2, BCOR, FANCC, MRPS21, SENP1, ZNF770, CASP8, PARP11, RHBDF2, STPG1, AGO1, PSMD3, ERCC8, BOP1, TRAIP, CLOCK, MCM8, NSRP1, DEXI, SH3RF1, VPS8, FAABTP, BDH1, PTBP2, EID1, ELAC2, DUSP28, NAA38, CS, CSTF2T, HSDL2, TATDN2, NDFIP2, PLS1, ADCY1, RXRA, MARVELD2, TRMT6, PON2, TMED5, NUP210, NUDT3, SLC39A10, PSMD5, GTF2H2, LACTB2, ZNF32, PYGB, PPIL1, BANP, PPP1CC, SP1, CTNNBIP1, PRAG1, PDSS1, SSR3, IQCB1, FAM120B, SPOCK1, TMEM260, BRAP, SFPQ, MANBAL, DNAJC5, GDPD1, MAL2, CDCA4, RNF115, CGREF1, TXNIP, SACK1H, SLC25A24, EIF4G2, KIF1B, MRPL21, UBE2K, TMEM179B, CTU1, GINS2, MTG2, PPP3R1, ALYREF, MLH3, CAT, SMAD2, TRIM35, ST6GALNAC4, E2F6, PIGN, PSD3, RPS6KC1, PARP3, SLC39A8, CDCA5, TXNL1, RHOD, POLA2, CTSC, FBXO36, BMPR1B, ATG12, PILRB, DEPDC5, ITPR2, NBPF9, NAA11, GEMIN5, SCO1, PLXNB1, EIF3B, ZNF777, TOMM22, GPC4, HSD17B1, SMAD1, SHB, SPIDR, ZFR, GAMT, H2AZ2, RIGI, ZNF107, PFN1, ASXL2, KLHL42, NAXE, DNAJA3, ANKS1A, APLP2, ELP4, DPF2, TMEM218, PIP4K2A, BRI3BP, RETREG1, ZNHIT6, ORC2, FIGNL1, RAP1A, TDG, URM1, SEMA4A, POLR1G, FLVCR1, GNPNAT1, NUP155, VCL, USP39, ZNF518B, ACP3, DDAH1, TAOK3, GNS, PITPNB, RAB8A, FLOT2, GADD45GIP1, RPS19, TFAM, SLC71A2, PRPS2, LRFN3, CBX6, FOXRED2, CLUH, THNSL1, RPL22L1, EMP2, ZNF195, NAT1, CHCHD3, HEATR1, PLXNA1, EXOC3, ATP5F1C, PRICKLE3, HNRNPA3, SLMAP, MIX23, ASCC2, RBM3, TMEM9, CENPL, PHKB, CHD6, CUTC, LSM1, TUBA1C, TRMT10C, PHAX, AGAP3, USP15, RIPK1, SAP18, MRPS5, RIOK2, S100A11, ACTR5, GPN2, UTP15, SESN1, ZNF140, SLC25A28, ERMARD, KRI1, DCUN1D5, YTHDF2, FAM171A1, ABCE1, CDKN2C, FAM3C, IGF2R, CAPN13, DBR1, ZBTB47, CCDC112, SRPRB, N4BP2, POGK, ZNF30, ZNF746, GLE1, SPINDOC, SETMAR, ZNF33A, CAPRIN1, SLC33A1, ZNF354A, MPDZ, VRK2, MCM7, ZDHHC2, UBB, AP3M1, MFF, PDCD2, NIFK, UGT2B10, SMIM20, DCLRE1C, ACTR8, PNO1, MAP2K4, SYNCRIP, SMARCC1, CCDC125, TMEM250, FEM1A, ATP2B1, ECPAS, SMYD4, SLC35F6, ZMIZ2, E2F3, CARNMT1, SLC25A13, RIOX2, GET1, PCYT2, TIMM9, FAM229B, GRPEL1, NDUFA11, COX7B, PARG, BAZ1A, CRLS1, PRPF19, TRAM1L1, UCHL5, ZC3H14, SLIRP, PUSL1, LRRC47, PAICS, TCTN3, HNRNPA2B1, DCAF10, MRPS23, ABCF3, MRPL18, NUP214, BARX2, UBAC1, FBXW2, C6orf62, EPHB3, LARS2, PSMD1, ANKEF1, FANCL, NOP56, CNST, BUD23, DNAJC2, TOP1, ERH, ARHGEF11, CSK, AP1M1, MDH2, NSFL1C, NOMO2, ATP5MC1, SPCS3, DUT, PRDX2, NBPF15, RNASEH2A, FANCI, PRPF40A, EXO5, ANAPC13, DCUN1D4, MYORG, TMEM97, NAP1L1, GSR, ZMAT3, NDUFB1, NIP7, TYW1, ALG6, SYT4, PTAR1, PPP6R2, RRP8, AGAP6, TMEM18, SNX4, DPY19L1, SLC52A2, C2CD3, MAPK1, SRP68, RBBP4, ZNF33B, AKIRIN1, REPS2, MRPL36, GUCY1A1, SPINT1, LAMA5, NFIC, RPL7L1, SCAP, MEST, SMN2, PPIC, MND1, FGD4, ZNF577, UBP1, DYNLL2, FCHSD2, HIRA, DHX34, GALNT1, AK1, ARHGEF35, SLC30A6, NXPE3, GYG1, WASHC5, SLPI, ZC3H7B, IARS1, PTP4A2, AKAP1, WDR82, NXT2, PEA15, CISD1, FARSB, FAM219A, DHX9, PHF8, CENPP, ALDH18A1, STT3B, SUPT16H, CENPU, SUZ12, BTBD9, NSA2, NCBP2, TRIM25, PTBP3, WLS, RNPC3, NIPAL3, DYM, ZPR1, PYGO1, SLC16A6, ZXDC, WDR59, CREBL2, RAMP1, PSPH, PUS7L, FASTKD2, SMARCA4, DLD, CALD1, WBP11, MBD2, GULP1, GPALPP1, RHOV, PCDH1, TOPBP1, PQBP1, BFAR, FXN, NOP2, TRIR, NUDT19, PTGES2, PPP2R5A, PHC2, THRB, USP33, CREBBP, SCRIB, FASTKD4, MAP2K2, OXCT1, SRBD1, KIF9, MRTFB, IFTAP, EXT2, TK1, COPS3, DDX20, YDJC, DUSP14, LRCH3, ANGEL2, EIF1AX, M6PR, MNS1, SURF2, ZNF142, PSMG2, SREK1IP1, ALG2, PCNP, CYB561, FAM133B, APC, ROCK1, DTL, MAGT1, CCAR1, MCM6, CCNE2, RWDD1, ACAD9, CYB5B, TBL1XR1, QRSL1, SHISA5, ZNF829, FOCAD, HSPA9, WDR53, LRP3, WDR43, GTF2A2, NCAPH, CCDC18, MOCS3, NOP16, JAGN1, RHOF, TEAD1, SLC23A2, NIPA2, HPF1, WDR11, PTGER4, PHIP, THEM4, CASP6, ACOT2, RAP2B, CISD2, SCAF11, RNF145, CUL1, DSTYK, WWP1, ICMT, CDC27, KICS2, MRPL45, HSD17B11, ESYT2, LPXN, ZNF428, PBRM1, MRPS25, YWHAG, ELK1, FARP1, RNF114, KPNB1, MYO10, NOTCH2, DSG2, GSC, HMGN3, SRSF7, CYREN, HOXB13, HNRNPDL, COX5A, LARP4, KHSRP, BBX, RPS27L, PML, WDHD1, SP2, FAM32A, MRPS30, DIDO1, RPN1, SLC25A32, SYNGR2, SEPHS1, GOT2, SLC30A5, SON, PARN, FBXO41, MKI67, STUB1, PPT1, FUBP1, HSPD1, TXNL4A, FADD, SEL1L, ZNF461, NDUFA9, C11orf58, CDC16, RAB22A, CHAMP1, GAREM2, CDC42SE1, BID, CDYL, CSTPP1, CNKSR3, STXBP4, PSMC1, KIF1C, DSC2, PPP4R3A, ATP1B3, TMEM238, TXNDC12, GIN1, CDV3, TIMM8A, PSMC4, RNF7, CCDC93, TJP2, CCDC149, BCLAF3, SLC39A3, USF3, AP1B1, LDHB, IFNGR1, FBXO9, HNRNPA1, GSPT1, RTKN2, DROSHA, DYNC2I2, ATP2A2, RTCA, ZWILCH, AUNIP, SMCHD1, OSTF1, PMPCA, DNAJC17, TTI1, PNN, H3-3A, ALPK3, RUBCN, DHCR24, LPCAT1, NSMAF, IMPA2, ZNF138, FBXL5, ARV1, RNF138, NAIP, TNRC6A, DYRK4, ADSL, DCAF17, ZNG1E, INTS9, ENGASE, MME, ZNF600, SHMT1, PANX1, DDIAS, CDC123, STK33, PRORP, ADSS2, FANCA, SNRNP200, TRAPPC10, IFNAR1, CDC5L, STEAP3, PGLS, NEK4, EED, WDR76, RNF146, KIAA0319L, EXOC7, ACP6, PRRC2C, SLC9B2, UMPS, HLCS, ZNF282, MRPS33, MAP4K5, TSPAN15, NCAPD3, PPP2R2C, RFXAP, UBQLN4, TUBGCP5, HAUS8, PRKX, ZNF239, LYPLA1, VAMP4, FERRY3, CCNE1
